Paper: PMC10726510
Source: Rummagene, which extracts columns of genes from supplementary tables. Genes are given as human symbols even where the study used another organism, and not in the table's order.

Column: 40337_2023_Article_948.nxml--Primary_antibodies
Caption: As previously described, immunohistochemistry was performed with standard procedures [**1**]  List of primary antibodiesGFAPIBA1OLIG2NPYPOMC
Genes (5): AIF1, GFAP, NPY, OLIG2, POMC
